Paper: PMC6559287
Gene lists read by software from the paper's tables and supplementary files (Rummagene). Names were converted to human gene symbols, whatever the organism studied; row order is not kept.

Column: fendo-10-00337.nxml--Gene
Caption: FOXC2MECOMPECISVILFBLN7SPTBN1CTNNB1RSPO3ESR1WNT16C7orf76STARD3NLGRB10FUBP3MBL2LRP5RPS6KA5SOSTFAM210AETS2
Genes (21): AP2S1, CASR, CLCN7, COL1A1, COL1A2, CRTAP, CYP27B1, CYP3A4, FGF23, GNA11, GNAS, IFITM5, LRP4, PHEX, PLS3, SERPINF1, SLC34A3, SOST, TNFRSF11B, VDR, WNT1

Column: fendo-10-00337.nxml--Candidate_gene
Caption: FOXC2MECOMPECISVILFBLN7SPTBN1CTNNB1RSPO3ESR1WNT16C7orf76STARD3NLGRB10FUBP3MBL2LRP5RPS6KA5SOSTFAM210AETS2
Genes (20): CTNNB1, ECI2, ESR1, ETS2, FBLN7, FOXC2, FUBP3, GRB10, LRP5, MBL2, MECOM, MIMS1, RPS6KA5, RSPO3, SEM1, SOST, SPTBN1, STARD3NL, SVIL, WNT16
